Paper: PMC6675628 (part 6 of 7)
Source: Rummagene, which extracts columns of genes from supplementary tables. Genes are given as human symbols even where the study used another organism, and not in the table's order.

Column: NIHMS1525286-supplement-Sup_Table_4.xlsx-PFA-1-gene
Caption: both tumor cell clusters, and non-tumor cell clusters (i.e., endothelium, monocytes/microglia, lymphocytes) (Extended Figure-6, **Supplementary Table 4**)
Genes (2494): SELPLG NLRP1 CLIP3 TOMM22 VMP1 ZFTRAF1 VWA1 LGALS3 GCC2 GABARAPL2 CHID1 ROMO1 MORF4L2 CEBPG LSM4 ZNHIT1 CD14 IDH3A CIMAP1B CNOT4 PSME2 ILF2 RARRES2 HIF1A RPL21 NDUFA1 PLXNB2 HMGN3 TTC3 TXNDC11 ITFG1 NDUFB6 TMED2 IDS WDR54 PDAP1 SKP1 CFAP410 SSR3 RGS2 DYNLT1 TM6SF1 LYPLAL1 MRPL18 SERINC1 ARID5B RBM39 P4HA1 UQCRFS1 NAP1L4 NFIX CXCL8 C1GALT1C1 FCGR2A SERPINB9 RPS15 TREM1 PRPF38B SMOC1 GOLGA4 ALDOA CCDC186 CD9 PRPF19 CWF19L2 ANXA1 ASAH1 YWHAZ SNX17 TBX5 MIDEAS APEX1 CEBPD PJA1 SYPL1 SPTY2D1 FKBP3 POLD4 IGSF6 PPP1CC CALM3 SPP1 FUT8 RPL15 RHOC CDON ARL6IP5 CAND1 CPM VDAC2 PIGX SP100 TRIM13 SPAG4 IL1B SLC1A5 CISD2 RBP1 PPP1R15A ANKRD28 CADM3 SOCS6 USP53 GGPS1 ISG20 GEMIN7 NES COXFA4 RPL22L1 THAP5 TMT1A RNASEH2B NDUFA12 RAP1GAP GMFG PPP4R3B RPL8 TNFSF13B EIF5A PTPRZ1 SDCCAG8 ENG RPS18 RASL10A TARDBP SLAMF7 HDDC2 SRSF11 RPS6KB2 LYRM2 VOPP1 CLNS1A FRZB CCDC90B MGAT2 BLNK MYEF2 PSMA7 MRPL54 RAD23A H1-10 MAN1A2 UFSP2 EDEM2 FCGR3A CHPF SLC12A7 SLC31A2 RIC3 BHLHE41 KIF5C TEX264 SRRM2 PFDN2 POLD2 TIMP3 WBP2 TUBB2A CSTB CTSA TMEM208 HLA-A KRT10 NEK6 AP1B1 UGCG GK GLRX CAPN2 SKA2 JUNB FIS1 LAPTM4B SEC63 EIPR1 SH3GL1 CYTIP NFE2L2 SMIM30 HNRNPK ARL6IP1 PSMD14 TRMT112 SUCO HMGN1 ZRANB2 ABHD12 GTF2H5 GATM ZSCAN18 ALKBH7 TMEM165 SH3KBP1 DUSP1 SH3BGRL3 EIF4EBP1 PTPRA CD96 CD151 TAX1BP3 BRD3 RPS5 PLCH2 ARF1 MRPL22 PPA1 TMBIM1 TMA7 IGF2 ITM2A ACOT11 ELAVL3 SURF1 SF3B5 CPVL GFUS NMT1 NSD1 RPS12 IFT25 RASSF4 CETN2 GZMK RDX PAK1 NENF PMP2 TUBB2B PSAT1 CSRP1 CFAP36 ISCU CXXC5 SDF4 SPTLC2 BUD31 SSR4 AKR1A1 ASF1A NCF4 SYMPK JAML NDUFS7 RPL13A BAG1 EFNB1 OCIAD2 CCDC32 WTAP CFL1 FBXW5 UBC PERP SEC61B H1-0 CLINT1 PDIA6 UBE2E1 ARHGAP24 CCDC47 ATP6V0B RPL18A TPD52 UBE2E3 COX17 CCPG1 TIMM13 TMEM59 YBX3 RPL34 CCDC88A BEX4 YWHAH DHRS7 DNAJA1 LARP7 RPS4X APP CSF1R PPL BCLAF1 ATP5F1E MKNK1 TMED9 FAM204A RBIS SLC25A37 CD247 TMEM147 EMC2 UBE2L6 MACROH2A2 GGCX STK4 YIF1B TMX1 UBE2J2 HMOX1 CBX1 MT3 VKORC1 TPT1 SRP54 NDUFV2 INHBB SEC61G REEP5 CRELD2 GDF10 ATP5MG EIF5B RPS29 SEC13 SWAP70 BTG3 MSI1 CD82 PDXK PPP1R18 PFN2 CORO1B RNASET2 PARVB RPL5 MLLT11 LEPROT CADM1 ATP5IF1 RSF1 CCND3 TTC14 NDUFB7 SELENOS MMD ZFAND1 SOAT1 S100A9 ACP1 YWHAB PIGT IER3 MTSS1 CD3E PTN EID1 UBA52 CDK6 PSMA1 CCT8 SMARCB1 SEC61A1 BBIP1 FSCN1 PRELID3B SON PSMA4 SHMT2 EFHC1 ATP5MF RALY HSP90AA1 MRPS21 DYNLL1 NCALD KIAA0040 GPR137B ANTKMT SRSF9 DDX18 ARHGDIB MAN1A1 BRCA2 PLD4 TAGLN3 IFRD1 PRPH SDCBP PTPRS PHF3 KYNU ZFHX3 SLC2A5 DPEP1 FOSB POLR2K OAZ1 MRPL3 CYRIB GLO1 LENG8 HLA-E IGFBP5 FGFRL1 BTF3L4 GPSM1 POLR2F TRIM44 KDELR1 RAB18 LSM5 PAPSS1 IGSF21 GDI2 HILPDA NHP2 RHOBTB3 CAP1 RPL9 CYC1 IDI1 SPCS1 MGST1 DAB2 PRDX5 PPP2R5C TIMM8B TMX2 DTD1 SDC1 BGN PNMA1 PHF14 AOAH KIF3A RGS10 SCARA3 MSR1 GDI1 HNRNPH1 FBXO21 ARRB2 LY6E H2AZ2 ATP5MJ SCX ATP6V0D1 CNTFR NUDT4 PLEKHJ1 DCTN2 NAE1 SLC2A3 ERGIC3 CALM2 ELL2 TM2D1 FGD2 TM7SF2 PSAP ARL6IP6 B2M GPC1 ATAT1 RPL24 SPCS3 MYL6 CNDP2 RPL3 CDK4 WARS1 S100A4 NDUFA6 POU3F2 SARAF CD27 SKI IKBIP TMEM41B CHLSN GIMAP4 ZNRD2 HCST FUCA2 TIFA PSMB6 FAM174C GCSH ACSL1 SOX2 ARL3 PSMC6 GANAB MRPL20 M6PR ITGB1 RPS27L BICC1 MMADHC PPT1 SET SRGAP3 EIF2S2 ISCA1 GPBP1 SERPINA1 TYMP EEF1B2 PTPRF SFXN5 ECH1 AKR1B1 LFNG TLK1 NXPE3 BET1 RPL12 GPX1 TSPAN13 JUND PCBP1 CD37 TM9SF2 ARFGAP3 PLP2 UNC93B1 NREP RAB11B GAP43 AP2A2 SEMA5A CMIP LAP3 SELENOT B4GALT3 TLR2 PGRMC1 SSR2 ST13 SAT1 DDX5 PTPRCAP NDUFB3 ARPP19 CCDC69 TAPBP TOMM7 COPG1 SERPINI1 SERPINB6 GNA13 CDO1 RB1 AP3S1 EAF2 UBE2L3 UPP1 ADAP2 RPL27A COMMD3 DPM3 PSMB10 ATP6AP2 U2AF1 TMEM14A HSPB1 MRPL4 SDF2L1 SINHCAF CCL3 CELF2 RTL8A DNAJB11 TMEM9B IFITM3 IL13RA1 DYNC1LI2 UFM1 SLCO2B1 CD1A FOLR2 CDKN2A CHCHD7 ARHGAP27 PREPL YIPF4 SLC39A7 SOX4 PHPT1 MEF2C MACROH2A1 TMED3 FGR TMEM134 ERG28 TBCA RGS1 HSPE1 C6orf89 ASS1 QTRT1 PHYHIPL ALG14 CHCHD5 ANGPTL2 NF1 RPSA2 ZDHHC12 PLSCR1 DNAAF1 CD63 SOD1 LTC4S PILRA MNDA OST4 ELF1 B9D1 KDELR2 PSMD13 ATP6V1F FGFR1 FYB1 STMN3 CD164 LYN NDUFB10 CD44 CRB2 IRF8 FGFBP3 SMARCC2 CARD19 GADD45G SLC3A2 TMEM51 ACTG1 CYBC1 HSP90B1 ST3GAL6 SLC44A1 ARPC3 IRF4 TPM1 COPB2 IFT20 ADI1 SLC37A1 EIF2S3 SP3 NDRG2 PPP1R14A APOE COL6A1 TBC1D10C SLC38A5 MT-ND4L SRP19 USO1 DOCK4 CDKN1B PGAM2 GLIPR2 ADAR FCGRT MT-ND1 MOXD1 HSPH1 DYNC1H1 CRABP2 A1BG H2AZ1 NPL VDAC3 SH3BGRL FAABTP EIF5 TMEM59L SRPK2 METTL23 REL ARF4 TLE1 MT1X AK1 COX6B1 RPL10A ATP6AP1 BANF1 METTL5 LIMD2 ECEL1 JTB P2RX1 GLIPR1 TNFRSF1A GSTT1 SECISBP2 ERP29 SRM COX7B MBTPS1 WDR45 ANAPC16 PTAFR RGS19 UCP2 ZNF580 SMIM11 OSBPL9 RFX4 INSR SCG3 LDHA AARS1 NCF1 P2RY13 CROCC SRA1 HCK SLC52A2 RPL7 IFNGR1 ARHGAP4 S100A8 DPP7 UBE2J1 CLEC2B TRABD RNF43 SEC24A CYTH2 BOD1 KLF13 C1QC HRAS SH3GLB1 CBR1 SPI1 UBL3 ZFP36L2 DAD1 RPL38 MAP1LC3A DNAJC4 TLR1 DCXR COPE MRPL2 DCX GYPC EPSTI1 CCT3 PEA15 PPP2CB GFAP DNAJC15 ALOX5AP CDC42SE2 CFD CSTPP1 PSMB5 ESF1 TSC22D4 VSIG4 MFAP2 UBA6 LHX2 NCKAP1 SURF4 GRN CD79A SAT2 WBP4 MYO1F HSPA13 LSR RSRC2 HSPA1A MAPRE3 STK25 PIN1 TMEM107 EMC6 CX3CL1 CSKMT STAT3 U2SURP NAMPT SEL1L3 UPF3A CITED2 R3HCC1 DGCR6 RNPS1 ZNF292 CHURC1 PSMA5 ADGRE2 TCEAL8 SNU13 MSMO1 ASPSCR1 METAP2 ACTR2 TPST2 CPNE5 RHOB FAM171B PPP2R1A EIF3A B4GALT7 CDKN1C PLEK2 YBX1 WNT11 NAGK HLA-B GPR37L1 SAFB2 IFI30 PLK3 P2RX5 RALA HDLBP CCR10 LIMS1 ADIPOR1 DNAJC3 TLE5 USP16 SDHA MRPS26 TECR ZEB2 CTSF WASF2 CTNNA1 MOGS MAPK8IP1 SLC4A7 AKAP13 OAZ2 UQCR10 IMP4 CD86 ATF4 CALD1 KCTD12 MZT2A TNPO1 H1-2 FTL BCAP31 TCEAL5 MAGED2 CCL4 THEMIS2 ERP44 NOP10 IMPDH2 SMARCA4 HADHA CLU RPLP2 SHTN1 DRAM2 L1CAM AP2S1 SLC33A1 PDIA3 MTCH1 SERPINF1 ARMCX3 HIGD1A RPL11 IL6ST HNRNPA2B1 TAX1BP1 CD163 IFI16 VMO1 GIMAP7 GPX3 QSOX1 SMOX MRPL40 GCHFR NCBP2 AP2B1 TP73 PRDM1 EMC7 ALOX5 GAPDH DNASE2 H2AC18 DARS1 MRPS31 HAX1 RPL28 ATP5MC3 COX6C PREB CCNL2 WAS GNL3 VSNL1 CTSZ SMDT1 MAP4K1 KMT2E SAR1B DDX17 FAU DBI TMEM243 CKLF ST8SIA2 MTA1 MEF2A PRP4K RAB6A IL2RG TMED4 CCDC66 SUMO1 GNAS FHL1 ALDH1L2 NDUFB9 SELENOP DST PRMT1 CSNK1E LTBP1 SLC2A1 NDUFAF8 DNAJC10 PCMTD1 FPR1 MRPL55 CTSD BASP1 GPR153 RPN1 TAF7 HES4 VAMP2 CBX6 UBE2H SORL1 CD4 PSMD8 MANF LSP1 NDUFC1 YWHAQ RER1 TIMM17B DDR1 TMSB10 ILF3 RAB5IF TUBA1A TPI1 GRB2 ALG5 ZFAND6 ADRM1 GORASP2 RNF146 NKG7 COTL1 TERF1 SOD2 RALGPS2 PFKP AGA NGLY1 SERPINB1 GPM6B AQP3 PRKCSH CMSS1 LSM7 HLA-DRA LMF2 LYST NANS ACTN4 TIMM17A SEC24D RUFY3 IFI27L1 RCN2 CAVIN1 FCER1A P4HB PLIN2 ITM2C SCOC ORMDL1 AUP1 SIL1 HNRNPA1 DERL1 RTL8C FOXN3 CD7 HIF3A ACTR3 SKAP1 MAGEH1 DNAJB1 ATRAID GGH TSC22D3 IFI27L2 TAGLN2 TSTD1 SLC1A3 RRBP1 DPM2 TTLL4 TXNRD1 CCND1 CD320 PDGFA CFAP97 SMAP2 ICAM3 KIF21A SMARCA1 RAC2 PPP1R16A CLDN10 SLC11A1 APOC1 CXCR3 PDE4DIP ASCL1 PAPOLA RHOA SLC43A2 BET1L RNASEH2C FDX1 S100A16 ALDH6A1 KDM4B RAB1A FCER1G ELN LILRB4 NCLN CD74 MED28 ZKSCAN1 BUB3 ATP5F1D PSIP1 CCNL1 MAPT PAFAH1B2 MRPS16 ECHDC2 PTPRE PNOC FABP5 PPDPF MERTK NFATC1 ARLN PAIP1 RTF1 GOLGA5 SYF2 CCNH MEIS2 CEP15 PFDN4 SRPRA CST3 UAP1 MBNL2 COMP IL10RA SNRPF RHOH LARP1B MRPL51 MDK ANXA6 ACTR1A SOX11 SRSF2 PRCP LCK CERK FRMD4B ARL5A BEX2 CD47 PRDX2 SMARCA2 NIN RNF5 CHTOP ACAP1 GPR183 PNN FBXO2 EGFR ANAPC13 RNF149 MLF1 MYL12B CD83 ARL4C ARL16 CNPY3 MYDGF RBBP7 TSPYL1 MOB1A CKAP4 ARHGAP5 SIGLEC10 POGZ CHST2 RPS27 PFKFB3 RAB2A LAPTM5 LIPA POLR2G ADAM28 CCDC57 RPS19 TPP1 IQGAP2 GYG1 PIM2 PHIP MZT2B MAFB NICOL1 SEC62 PICALM GAS6 PDK4 AURKAIP1 THRA FNBP1 CD3D PCDH9 EDN2 OGFRL1 RAP1B RPL35 ENTPD1 CDKN1A JSRP1 KIF1A SYTL1 ADORA3 ANXA2 PPP1CA MZB1 PSME1 TMEM39A EVI2B GADD45GIP1 TMEM214 SLC8A1 MAP3K13 SVIP GTF3A HLA-F SHFL CCL4L2 UBA3 MEA1 C3AR1 UBE2G1 CRLS1 RAB5C KIF5B MS4A6A RNASE2 OLFM1 SUB1 CIB1 PFN1 TENT5C COX20 SRPRB GPNMB SLC7A7 LPAR6 RBM25 AAK1 TMEM119 PTTG1 FLYWCH2 GNG7 C1orf122 MFGE8 PARP14 SPAG7 EEF2 LMAN2 CXADR PCSK1N ABHD3 EMX2 LEPROTL1 HPCAL1 CADM4 SUMO2 IDH1 PON2 CALR CEP68 SSR1 RPL27 GPX4 DCTN3 LAX1 SF3B6 C9orf78 CTNNB1 DLK1 IGLL5 CHAC1 PMEPA1 SRSF5 MIS18BP1 CD53 RPL19 IDH2 CAMK2N1 UQCRQ SPAG9 CD3G FAM174A OS9 OLR1 LARS1 TYROBP SQLE COX5A SPATS2 NCOR2 LMO1 MAP2 ERO1A MBD4 CTSW CKAP2 GADD45B CD69 SYNGR2 FUOM ARFGEF3 BBLN CARMIL1 EPB41L2 TUBB4B SLIRP TPGS2 CIRSR DNAJC1 ANAPC11 RUNX1 TNRC6B KLHDC2 PSMB2 UQCC2 NOVA1 YWHAE APOBEC3C PABPN1 NKTR CA10 CARD16 MESD TERF2IP TREM2 HPF1 HAMP EMB HSPA1B PGM1 TRPT1 OSTC ABRACL KPNA5 CD8B SMAD2 EPRS1 ZNF22 RNF181 RPLP0 CYTH4 NDN EIF4A2 SYVN1 ZNF451 TBXAS1 PHLDA3 SPART YIPF3 BIN1 AP3D1 AP2M1 RPAIN RTN4 SRSF6 ATRX ATP6V1G1 ATP6V0E2 TUBA4A ETS1 VEGFA PCM1 PRKRA MAP1B FCGR1A PRDX1 ATP5F1C MYL12A SERPING1 MT-ND3 TMSB4X CYFIP1 CNN3 ISOC1 CAPZB ACSS1 YIPF2 SEL1L ANKRD22 ELOC CIAO2B CD99 FLNA TGOLN2 SKAP2 EIF3G ARGLU1 TRIP6 ELOB JAG1 GPR34 CALHM6 CD84 PQBP1 SYNC PSMB7 TSPAN14 NUS1 S100B GSN RPS25 TOR3A NFKBIA ENO1 FBXW7 PFDN5 C1QA PGK1 SLC35B1 LSM3 SYT11 SNRPE HDAC2 NUDT22 CASP4 NDUFA5 AMOTL2 KAZN NDUFAB1 CUTA TINCR RPSA NDUFV3 IVNS1ABP CFLAR CIRBP PAIP2 RPL36A IK IFI6 CYBA NFIA CST7 PDK1 COA3 BTN3A2 H4C3 RPL39 MXD1 CLEC7A PGRMC2 FAM229B DUSP6 SLC7A5 STUB1 NDUFS8 PTTG1IP RAB14 EZR FOS GAA GTF2A2 CTSS REXO2 LAIR1 MYCBP2 IL7R EDEM1 RPL31 TMED5 COPZ1 NR2F1 SNX3 RPL37A MIA3 INSIG2 MIF CRYZL1 HLA-DQB1 SF1 MT-CYB CEBPB COL6A2 HSF1 ETS2 PA2G4 FAM133B MGST2 LHFPL2 GPR65 BCL11A PLPBP BCL2A1 COPS6 SERBP1 RCBTB2 MEST FEZ1 PYCARD GSTP1 NDUFA13 ADPGK PLAAT4 CIBAR2 SCYL1 CCL3L1 ACBD6 ALG3 PNISR FASTK WDR74 SRSF4 EIF2AK4 APRT HMG20B SLC39A1 CD68 PNRC1 GCA RPL7A PHGDH ZFYVE21 CRIP2 CUX1 ZHX1 ARF6 ARSA S100A6 STK17B PAK3 PEBP1 ATOX1 GOSR1 FKBP2 TKT HEXA HSPD1 RPL36 SLC39A6 RPL36AL PARK7 LGALS3BP RPS3A RNF126 RAN PPFIA1 PJA2 TXNIP SNRNP70 BEX1 DUSP2 CENPV MICALL2 TXNDC15 EIF4G2 VSIR ARID4B ZNF706 N4BP2L2 LMAN1 PDCD4 SEC31A ADM SGCB TCEAL9 SLC38A10 CD8A RO60 CD300A CCL2 SRRM1 ARHGAP18 COL9A3 PTPRC HLA-DRB1 CBX5 SCAMP2 LPAR5 COX7A2 COX19 PLPP5 SYNE2 STMN4 CNPY2 CCL5 CDC26 UFL1 RPS20 USP22 TGFBI SREK1 H2AC6 HEBP2 JUN RPS16 CSF3R YIF1A LMNA LCP2 ADA2 MTIF3 LAMTOR5 SCD5 EVL PFKL TPM3 GOLGA3 FGFR3 ADAMTSL4 FZD3 RAP2B ADAM8 PALLD SELENOK RBFOX3 LDHB VPS51 KHDRBS1 FUBP1 CEBPA NUCB2 CCT7 TMEM263 EBAG9 RABAC1 HEXB CHMP5 PTMA CERCAM RPS9 CISD1 VIM PPP1R14B ARFGAP2 IL18 EIF1AX ABI3 LY96 CD48 CSPG5 MGAT4A ITGAV SPINT2 LAMA5 RBM5 MYL6B EIF1 CD59 HSD17B11 KLF6 FKBP5 SPTSSA VCP MOB4 POLR2C FGL2 MT-CO1 PKIB TCEAL2 RPL18 FAM162A HLA-C IFITM1 NAIP SLC35F6 MAF RNF13 TMEM106B APOL6 ARPC1B ANXA4 NPC2 MFF MATR3 MLEC GMDS METTL9 UBE2D2 TRA2A ADAM17 STING1 NASP ATP5PF RCN1 NDUFA3 MGLL ERLEC1 APMAP HSPA5 CSNK2B PLEK ZBP1 CXCR4 MDM2 ODC1 POLR2J CSNK1A1 FICD ZDHHC2 ACAT2 C3orf70 RAB31 ERO1B HSH2D SCIN COMMD6 LTBP3 SKIL PCMT1 RBPJ RBM6 STK17A NME3 HTRA1 PCSK7 METTL26 NUPR1 TIMP1 PRDX4 CCNI ANKRD12 MACF1 SLC17A9 TPM4 NTPCR MT2A CLPTM1 MTDH MRPL52 TMED10 SRGAP2 PRDX6 BUD23 MZT1 ZFP36L1 ESD MBNL1 ATP5F1B PCYOX1 ATP5PO EIF3J ITGB2 PIK3IP1 TASL NDUFS3 RCSD1 LAMP2 NAA38 GZMH NDUFB11 SBDS BIRC2 CTSH NDUFA2 BCAS2 CHD7 ZNF226 AIF1 DYNLRB1 DSE CASP10 CEBPZ RPL35A C1QBP OLFML3 RPS3 PEPD ABR BNIP3 TMEM255A RNF130 H2BC12 GHITM NFIB ARPC2 IFNAR2 TSPO SRI OGA TCN2 C12orf57 COX7C SULT1A1 SCFD1 HNRNPU GUSB MYC MARCKSL1 IMMP1L PIP4K2A COPS8 RSRP1 RXRA PLXDC2 CCDC167 PSMC5 PSMD12 GRK6 CASZ1 ADH5 H3-3B NDUFV1 ANAPC2 LRRC25 CCDC80 FNDC3A OTULINL ATP5F1A COXFA4L3 APOL2 APBB1IP CYBB SPCS2 UBL5 FRMD4A SEC23B SFT2D1 CD2 FCGBP RPS28 ZYX SND1 LCP1 MLF2 PIN4 PCNP TRAM1 NDUFS6 TNFRSF17 RAB11FIP2 TWSG1 UFD1 HES6 FMNL1 LGALS9 HOPX RNF11 ANXA5 APLP1 SPAG16 MEGF6 CREB3 LPAR4 PDIA4 CYSTM1 POLR2I TMEM256 ENO2 PPIB SQSTM1 KLC1 LGALS1 ZFP36 MARK3 CD52 NCKAP1L CCNC KRTCAP2 CLEC2D PRRC1 RPS14 PTPN6 RTN3 HES1 HNRNPH2 RPL41 UBA2 ZIC2 MPC2 SSBP2 GOLGB1 NOTUM UNC50 NRDC UBB ALDH2 TMEM45A CAPZA2 ARHGAP21 MARCKS GPM6A MCTS1 EMC4 DERL3 TMEM67 TRAPPC1 HMGB3 CXCL16 FCRL5 TRAF3IP3 P4HTM SIT1 VAMP8 PSMD7 FAM3C SELENOM LTB HSBP1 RALBP1 TCF4 LST1 PRSS56 ATP6V1B2 GET1 PGAM1 MIDN ARID3A CREB3L2 CFL2 MRPS15 FNDC3B MRPS34 ATP5MK LRRC59 SRP14 DERL2 MT-ND6 RNF7 RAC1 CAV1 LUC7L3 GNA15 RHOG AKAP9 NUCKS1 HID1 PTP4A1 DENND3 ZMYM2 ATF3 ACADM TAFA5 CREG1 DNAJB14 EIF1B ARCN1 RPL30 WIPF1 USP48 NCF2 TFG WIPI1 TCEAL7 PIGK UCHL1 ARHGAP30 COPS9 PAFAH1B3 ARL1 ZNF638 SPATA6 TBL1XR1 SMARCE1 PSMB9 NAP1L1 CHPT1 RPL23A CLEC5A SLC50A1 GOLT1B STOM ERGIC2 TXN WNT7B CDK12 PRADC1 MCL1 NUDT16 MGAT1 RPS13 RNASEH1 C11orf58 SLC30A7 ERH SOCS3 DDIT4 DHPS SLC38A2 TSPAN3 NDUFAF3 HLA-DRB5 SFPQ HCLS1 NEU1 CLTB DBN1 HNRNPA0 CPNE3 HP1BP3 ATP1B3 BAIAP2 RPL13 MRPS6 MTSS2 LY86 MYADM CCND2 ATP5MC1 RBBP4 LSM2 TMEM87A MAD2L2 NDUFC2 MEI1 SDC2 C1orf54 MRFAP1 DYNC1I2 LY6H IP6K2 FBLN1 DDOST PSMB4 MAPK1IP1L SLC30A5 TACSTD2 CHMP2A NELFE FNBP1L AK3 GZMA CHCHD2 PAX6 AXL SMAP1 PGF PRF1 SAR1A ITGA6 CASP3 UBXN4 SLC25A5 TCEAL4 COX6A1 EMP3 NARS1 MXRA8 RPL26 CMTM6 LAMP1 BBX CD302 MAP2K1 DDX46 GEM ZNF608 TCF25 NPDC1 LSAMP RPS2 PRELID1 DDX24 TRIAP1 RAC3 QPRT ISOC2 TMEM258 HLA-DPA1 COL18A1 EEF1D CALU HLA-DQA1 RPS21 NIFK TSPAN4 NME1 PTS IGLL1 SH2D1A RIN2 SRSF1 PRCC NONO IFNGR2 PYCR1 XPC ACO2 H3-3A BHLHE40 GSTO1 VGLL4 PTOV1 PSMB1 CTSL CAPG ASH1L S100A2 GTF3C6 ATF6B SVBP POMP GOSR2 SLC22A17 TXNL4A TMBIM6 NDUFB2 BTG1 ATP5ME PSMA3 STT3B C5orf24 CTTN CYCS EBI3 XBP1 CTSK ADGRG1 TNFRSF1B SSBP3 HNRNPH3 TMEM176B ST14 CDK14 LPCAT2 DNAJB2 ARPC5 SPARC DDAH2 FXN HAVCR2 SLC16A3 SCPEP1 ANG SRSF3 EVI2A SLA PTP4A2 FXYD5 ABI2 CLSTN1 RPL23 GPATCH8 NOP53 SOX9 NPM1 PTGDR PET100 ACADVL CMAS GLT8D1 NDRG4 PPIA UPF2 TSC22D1 TIMM9 TCEA2 SNRPD1 STOML2 PTPRG TRAT1 RNF144B INTS10 SGK1 PSENEN ACTB PLAUR IER2 RPS27A UQCRH LRPAP1 MRPS10 DAAM1 MRPS11 TPBG HPGDS PPP1R11 ZNF385A C5AR1 FKBP11 CD79B PSMB8 TAPBPL TIMM50 SNRPG ZNF428 GSE1 C12orf75 POLR3GL CORO1C KCNK3 HSD17B8 TMEM132A SPARCL1 DOCK8 DNER MRPS7 ZNF207 ATP6V1H KLHL25 SRP68 TTC19 A2M TMC6 MPG ICAM2 CRACDL MBP SEC11C STAB1 RGCC HLA-DPB1 STMN1 TOX4 PAXX TUSC3 PTP4A3 HSP90AB1 ZNF593 FSTL1 PSMC3 VASP HIGD2A ARL2BP GNG3 SHOC2 IFT27 DAPP1 ETFRF1 CYB5B RPS6 RNF145 OCIAD1 BLOC1S2 HACD3 GTF2I BTG2 LIMA1 TUFM CTBS TUBB TGFBR1 HLA-DMA FTH1 TRIM2 S100A13 CES1 NUDT3 GPRIN3 CORO1A PODXL2 RPL17 ABHD14A RBMX CLIC1 GSTK1 ARL2 PTGDS C19orf38 LAT LITAF RPLP1 BRD2 MAGT1 CAPZA1 MRPL57 MSI2 UBE3A CHPF2 HNRNPC ASCL2 EIF4E TLE3 TRADD KCNQ2 PKHD1L1 TLE4 C1orf56 ST6GALNAC4 JAK1 TMEM176A DESI1 EI24 HMGN2 EGR1 S100A11 RPL37 PARVG ZNF302 IGFBP7 TSPAN7 ALDH3A2 SRP72 UQCC5 RNMT UGP2 ASNS RPS8 TMA16 CLN8 COX4I1 PRKDC MCFD2 CSTF3 SNRPD2 ANXA11 NECTIN2 STRAP SERP1 CDC42 CPEB4 BCKDK TMEM8B MAGED1 POU2F2 DNAJC7 HNRNPR HK2 WLS PTPN7 LGMN MKNK2 LYZ MFSD1 GOLM1 SYNCRIP NNAT LRRFIP1 CX3CR1 TOP2B MCUR1 RTRAF SELENOW UBE2V2 ZBED11 IFITM2 CTSB MED8 HSPA9 ENOPH1 CLMB IDH3G TUBA1B SAMHD1 IL32 MDM4 NAXE UBA5 BEX3 TARS1 PIGP PBX1 WSB1 FILIP1L PMVK SCAND1 UQCRB PABPC1 ACOT7 PHLDA1 TBCB MPC1 GAL3ST4 TLN1 MS4A4A CHCHD10 TOB1 FCGR2B HM13 MPHOSPH8 PDIA5 POU2AF1 RPS15A TSLIG1 HMGB1 BSG AP1S2 BNIP3L GSTA4 NDUFS4 STX5 GRINA LAT2 RPS19BP1 ARL6IP4 SIVA1 CHD4 SSBP4 NMRK1 CPE ALAS1 NCAM1 ATG101 CTSC TRAPPC4 FABP7 CNP SRP9 NDUFB4 EIF4G1 GUK1 MCEE CCDC28B NUDT16L1 CSF2RA MAGEF1 ITM2B MSL3 TTYH1 COMT ZNF106 RPS7 EIF3F UXT DSTN TCEA1 SEMA6A PTMS CAMTA1 MTHFD2 C22orf39 MRPS14 PRXL2A EDF1 TMEM179B TCEAL3 CHD9 PTGER4 DNM1L GLUL ANKRD36 NINJ1 BST2 CDK2AP2 VBP1 RPN2 RNF213 RBFA HEPACAM CKS2 HLA-DMB C3 TMEM205 POLR2L G3BP1 LAPTM4A NSRP1 RASEF SMARCA5 ZNHIT3 NDUFA11 BCAT1 ENC1 SERF2 CANX SSB SAMSN1 C1orf162 APLP2 DDX1 HINT2 GPAA1 TSN CHST12 CKB FXYD6 VEZF1 NDUFB5 CCDC12 RAB8A IFNAR1 JCHAIN GPSM3 RPL10 USP11 PUF60 SCML1 ZNF521 ATXN10 CDK5RAP3 FDPS CRIP1 ST6GAL1 FEZ2 TXNL1 NABP1 NDUFS5 SENP6 CLASP2 MAP3K2 TBCEL APOC2 TMEM230 QKI TMEM218 TNK2 MORF4L1 KRT75 DRAXIN PLTP C1QB CREM ATP6V1G2 CALM1 MS4A7 CRYAB RANBP1 DKK3 ARPC5L RPL7L1 SLC29A1 RPL32 EIF4A1 EEF1A1 CAMK1 ID2 MRPS33 SLC25A4 DYNLT2B HEPN1 CD38 PKM PNKD RNASE6 CD81 SPECC1 GLG1 SEC14L1 RPS26 ATP6V0E1 RHBDF2 S100A10 EWSR1 LMO4 LSM10 APOBEC3G DNAJB9 CSTA ANP32E ATOSA RPL14 SRGN ZBTB20 DGUOK RTN1 PLD3 ANAPC5 CAMLG NEDD9 GINM1 JPT1 MEAF6 SCCPDH HERPUD1 NBEAL1 TRIR COX8A TMEM170A IFI35 HINT1 COPB1

Column: NIHMS1525286-supplement-Sup_Table_4.xlsx-PFA-2-Unnamed_0
Caption: both tumor cell clusters, and non-tumor cell clusters (i.e., endothelium, monocytes/microglia, lymphocytes) (Extended Figure-6, **Supplementary Table 4**)
Genes (457): CDK6 IFITM1 PLAUR CRLF1 MT-ND6 COLEC12 LAPTM5 MT2A TNC TUBB4B RER1 AREG NPY GNAI2 ZFAND5 CYFIP1 ATP2A2 GANAB CLEC7A DRAP1 TMEM259 MMP14 MRGPRF PKM NDUFB6 FBLN5 NOTCH2 SLC38A2 CAPNS1 MATR3 LUC7L3 KRAS FCGRT ATN1 PCP4 UBE2H NR4A1 PFN1 MDK TTYH1 WWTR1 MYH10 MT1E FUS CD83 CNN3 JUND ATP6AP2 S100A4 FADS1 TACC1 FASN KREMEN2 ENAH ACSL3 VKORC1 PLXNB1 PPP2R3B MIF SSBP3 C19orf81 RPS18 PRKDC MIDN AMER2 EN2 MT1X BBLN FLNA CELF1 HLA-DRB1 SNRPB2 CXCL8 DPYSL2 NDUFA6 MRPL51 PTK7 PTN ADGRV1 ARHGDIB PTPRC CDH11 TUT4 RPL26 ATP1B3 ERGIC3 CTNNB1 NAMPT DDAH1 GPC1 A2M AHNAK CDH2 RPS9 RPL27A SRRM2 DUSP2 LMO7 SNRNP70 GOLIM4 CNPY1 WNT3A SCG3 CLPTM1 BMI1 CBX1 TPM3 SELENOW TMEM41B TPM2 CYBRD1 MNDA IPO7 OLR1 RAD21 RPL37 SELENOP FZD3 MT3 RSF1 COL6A2 NPEPPS ID1 TMBIM6 AGRN PDGFA GOLGA4 DST NDUFA11 CLDN5 CD52 LYZ CAPZA1 MSMO1 ISM2 MACF1 TBL1XR1 UXS1 ODC1 IRX2 CLTC PKD2 HLA-DRA NFIC KTN1 TMEM245 KIF1B NDUFB2 SPARCL1 HES1 HERPUD1 MLPH ATP5MG TSC22D3 LAGE3 COL9A3 FAM32A CLU RPL8 ZEB2 NFIX SEC14L1 ZBTB38 HSP90AA1 SMARCD3 TMEM88 GPX1 RPL27 VMP1 ANKRD11 CYP2E1 CALD1 IER5L ATP5F1A ARHGAP29 LPCAT3 PLEK PILRB PLAGL1 LIMCH1 ADCY2 MYL9 RPS16 CD164 CAVIN1 OAZ1 TLE4 MAFK LATS2 EDN2 SPTBN1 EFHD1 NICOL1 OBSL1 COL12A1 PROM1 RBP1 CHD9 TCF4 ERBIN COTL1 TTC3 CCND1 SPRY1 BTG1 TUBB2A MMP23B NFIA RBMS1 MS4A6A REL SGK1 POLR2I G3BP1 DUSP11 TCF12 HSPA1B CDK11B PTBP1 CLIC4 RBM25 PRKCSH COXFA4 SCARF2 C1orf56 SLC43A2 HCST CTSS FGFR3 RYBP PDPN LMNA CHPF MZT2B HNRNPD NUCKS1 CERS6 GNG12 PRDM16 DSTN RPL30 BEX3 LY6H ADAMTSL3 RAMP1 RGS1 PLTP HSP90B1 DDX17 CALR IQSEC1 RAB11B CPT1A ABCD3 ID4 ARHGAP5 CCL4 HLA-DMA CCN1 CTSD NOTUM ZIC1 JADE1 DENND5A SPRED1 LTBP1 FOXP1 CTNNA1 OLFM1 PRNP SOX9 MSI1 FXYD5 IER3 CCL3 MARK3 RPS8 IGFBP7 SUMO2 CXCL2 RPL15 TPM1 COL1A1 CDKN1C EWSR1 WASL FRZB JCAD TNRC18 PUM1 RGS2 DYNC2I2 IRF1 TIMP2 HLA-DPB1 TNFRSF12A COX6A1 HOOK3 DKK3 NETO2 MYH14 NBPF1 TMEM106C C5orf24 GPR183 QKI ATF4 FCER1G TMEM25 NR4A3 MEST WTAP RPS24 HLA-DRB5 FST GOLGA2 RHBDD2 FOXN3 HLA-C ATP1A1 PCGF5 VASN IDI1 FADS2 SMC3 PDIA4 TIMP3 RPS2 DBN1 HLA-DQB1 NCKAP1 COL6A1 BPTF SOX4 BCOR ARHGEF10 DCBLD2 SREBF1 ZC3H13 CCND2 NUFIP2 ZFP36 ACTN4 WFIKKN2 NOTCH3 RPL12 ZNF428 PAIP2 SPARC COL18A1 CSRP2 COL3A1 RARRES2 CD44 VIM SERPINH1 NBPF10 KHDRBS1 REST N4BP2L2 ATL2 SOD2 NAA10 ZNF331 CETN2 IL6ST RAB11A RPS3 VAPA AIF1 HSPE1 LAMB2 CYBA HINT1 SRSF7 IGFBP2 ZFP36L1 FOS MYO1C ZNF503 SLC44A1 RCN2 TSPO TRIM2 DAG1 IRF2BP2 ELOC FSTL1 FAT1 ITGB8 BMPR2 SCD RPS14 CLK1 HIPK2 WSB1 PPDPF ABCA1 LST1 APLP2 RPL7 GCHFR HLA-DPA1 CANX NARS1 TNFAIP3 YAP1 ACTG1 PTPRG LY96 TM9SF3 MED4 TMEM192 YY1 IL1B ITSN1 RPS15 RPS26 FBLN1 SDCBP APOE OS9 NAP1L1 HDAC7 CHD5 PDIA3 CAMSAP2 TEAD1 BRWD1 GSTT1 ADI1 APP CSNK1A1 PMEPA1 COL1A2 AP1S2 SELENOK FGF19 FNDC3B LAMP1 MED28 LTBP3 RNF2 GSN RPL11 DBI OGA SPTAN1 RPS6 IFITM3 HLA-DQA1 NR2F2 TMEM14C CAMK2N1 NFAT5 MXD4 TRA2A

Column: NIHMS1525286-supplement-Sup_Table_4.xlsx-PFA-2-gene
Caption: both tumor cell clusters, and non-tumor cell clusters (i.e., endothelium, monocytes/microglia, lymphocytes) (Extended Figure-6, **Supplementary Table 4**)
Genes (522): NICOL1 C1orf56 RPS15A G3BP1 CAPNS1 ERBIN PDIA3 JCAD SGK1 OLFM1 ZIC1 ID1 ZNF331 GCHFR FGFR3 CD44 PKM VKORC1 NBPF1 MT-CO3 CYBRD1 NOTCH3 NAP1L1 RPL21 SPTBN1 IER5L RPS18 FNDC3B MYH14 NFAT5 RPL34 CLTC MRPL51 DPYSL2 CREM MNDA FOS ATN1 HNRNPD CTSS NDUFA11 ARHGAP29 RPS26 NR4A3 RPL39 RPS23 MDK ERGIC3 ODC1 PPP2R3B PRKDC IRF2BP2 RBMS1 COL1A1 UBE2H RBP1 WWTR1 TCF4 ATL2 NUFIP2 ACTG1 MXD4 CNPY1 B2M RPS14 COLEC12 MT-CO1 AIF1 RPL18A RPL27A RPL23 CSRP2 NDUFB2 PLXNB1 GANAB FBLN1 TNC IGFBP2 VASN FSTL1 MS4A6A PROM1 MSI1 SELENOW MT-ND6 CCND2 CCN1 NBPF10 NOTCH2 FLNA ARHGDIB TACC1 CHD9 ZFP36 RPS24 BBLN HLA-DPA1 GSN MSMO1 KHDRBS1 CXCL8 CXCR4 IRX2 HLA-C RARRES2 SSBP3 DUSP2 COL1A2 APLP2 SREBF1 PLTP ENAH PTCH1 CTNNA1 AMER2 TMSB4X IGFBP7 CTNNB1 TSPO ZFAND5 CDH2 MT1E PUM1 FTL FADS2 IL1B NPAS1 MT2A SELENOK C5orf24 TRA2A RPS3 SRSF7 DAG1 ZEB2 HSP90B1 KTN1 RPL8 SLC44A1 TUT4 OLR1 LAMB2 IFITM1 ABCA1 NFKBIA LTBP3 APP FGF19 SCG3 HLA-DRB1 TPM3 RER1 TUBB2A SPARCL1 SEC31A NFIA TYROBP FAT1 RPL32 SPRY1 DUSP1 CHD5 CAPZA1 RPS29 MYH10 VIM MMP23B LTBP1 BRWD1 POLR2I HIPK2 CCND1 RPL11 RPS19 TSC22D3 ADI1 TMEM259 TMEM106C MT-ND5 RPS9 CAVIN1 QKI S100A6 YY1 LUC7L3 NARS1 SRRM2 CDK5RAP3 RYBP CCL3 IPO7 MT1X FUS ITGB8 OAZ1 ABCD3 MT-ND3 OS9 TPM2 TMEM107 CELF1 SCARF2 TEAD1 GNG5 SLC43A2 RPL41 COL18A1 RHBDD2 GSTT1 RPL10 DDAH1 SERPINH1 DRAP1 TPM1 DPP6 TTC3 WNT3A PAIP2 PTK7 TCF12 RPL15 SPRED1 COL6A1 GOLIM4 GPX1 TMEM14C VEGFA MAFK AP1S2 PLAGL1 NFIC LAPTM5 FOXP1 MT-ND2 VAPA MEST FCER1G PKD2 MIF KIF1B MMP14 FST IL6ST RPL30 CLDN5 SEC14L1 HES1 RAD21 CCL4 PTBP1 TMEM41B HLA-DMA ELOC EWSR1 KRAS TLE4 ID4 CD81 MT-CYB SUMO2 IER3 LAGE3 HSPE1 ADGRV1 MSX1 COL6A2 BMI1 EFHD1 RPS8 CXXC5 DYNC2I2 NR2F2 RPS15 ZBTB38 MZT2B ACSL3 OGA CAMSAP2 UXS1 WASL RGS2 PLAUR LST1 DBN1 RPL37 SCD PDIA4 APOE DDX17 RAB11A BTG1 ACTN4 EDN2 NPY CDK11B TBL1XR1 HSPA1B WSB1 NAMPT LAMP1 WFIKKN2 TPT1 TIMP3 LY96 TMSB10 LIMCH1 RPS20 NAA10 MT-ND1 SLC38A2 GNAI2 CDKN1C FOXN3 PRDM16 KREMEN2 MED28 CD83 LPCAT3 NFIB MT-ND4L CYBA NETO2 CD164 ATP2A2 MT-ND4 FADS1 GPBP1 HERPUD1 DBI RBM25 SPTAN1 NR4A1 CPT1A FOSB PCGF5 MED4 SMARCD3 LMNA ATP5F1A PLEK MYL9 CST3 SNRNP70 TIMP2 ZNF428 SOD2 NFIX ACTB RNF2 PCP4 MACF1 RPS6 CAMK2N1 GPC1 PRNP IFITM3 CNN3 RSF1 HLA-DRB5 DCBLD2 ZNF503 CTSD BEX3 DKK3 JUND RPL27 HLA-DQB1 SOX9 COXFA4 N4BP2L2 PDGFA CRLF1 CDH11 ITSN1 CYFIP1 COL12A1 MIDN PILRB CETN2 DSTN FCGRT MARK3 EIF1 LATS2 SRGN CLK1 ATP1B3 DENND5A MT3 NDUFA6 CD74 JUNB NUCKS1 FTH1 CLU CSNK1A1 NR4A2 MRGPRF WTAP TNFAIP3 LY6H FZD3 LMO7 FAM32A NPEPPS CALD1 TMEM192 CLPTM1 EN2 GNG12 PRDX2 RPL28 GOLGA2 TNRC18 HLA-DPB1 TMEM88 SDCBP TMEM245 ARHGEF10 COL9A3 C19orf81 SMC3 HSP90AA1 RPLP2 CXCL2 RPS16 GOLGA4 ATP1A1 ANKRD11 ZFP36L1 AHNAK VMP1 ATF4 RPL12 SAT1 S100A4 SNRPB2 HLA-DQA1 RGS1 CERS6 BPTF FXYD5 PMEPA1 RPL26 FASN JADE1 CPE CBX1 CLEC7A RPL7 DST CD52 ARHGAP5 ZC3H13 CLIC4 NDUFB6 SPARC ISM2 TUBB4B OBSL1 BMPR2 MT-ATP6 MYO1C CANX ADCY2 TNFRSF12A SOX4 PTPRG RPS27 TRIM2 MLPH ATP6AP2 BCOR NOTUM IQSEC1 CDK6 REL HLA-DRA YAP1 A2M ADAMTSL3 HLA-E COL3A1 AREG FBLN5 CHPF SELENOP HDAC7 NCKAP1 HOOK3 IDI1 CALR LYZ IRF1 PTPRC HINT1 TM9SF3 HLA-B TMBIM6 RPL19 UBA52 PTN FRZB MT-CO2 GPR183 PDPN COX6A1 RCN2 PPDPF TMEM25 TTYH1 COTL1 AGRN MATR3 REST RPS2 PRKCSH PFN1 RAMP1 RAB11B HCST ATP5MG
